Paper: PMC12897010
Gene lists read by software from the paper's tables and supplementary files (Rummagene). Names were converted to human gene symbols, whatever the organism studied; row order is not kept.

Column: animals-16-00414.nxml-Table_A1-Genes
Genes (10): ACACA, ACSL5, CENPF, CPT1B, FASN, FLT3, ITK, KIF11, LCK, SLC7A11
